Gene lists read by software from the paper's tables and supplementary files (Rummagene). Names were converted to human gene symbols, whatever the organism studied; row order is not kept.

Genes (27): MT-ND1 MT-ND2 MT-ND3 MT-ND4 MT-ND4L MT-ND5 MT-ND6 NDUFA1 NDUFA12 NDUFA13 NDUFA2 NDUFA5 NDUFA6 NDUFA7 NDUFA8 NDUFB1 NDUFB10 NDUFB11 NDUFB2 NDUFB4 NDUFB5 NDUFB8 NDUFB9 NDUFC1 NDUFC2 NDUFS7 NDUFS8
Column: v1.xml-Extended_Data_Table_2-Subunit

Paper: PMC5164932
